Paper: PMC10585144
Gene lists read by software from the paper's tables and supplementary files (Rummagene). Names were converted to human gene symbols, whatever the organism studied; row order is not kept.

Column: Table_2.xlsx-Suppl_Table_2_WES_somatic_mut-Hugo_Symbol
Caption: and splice-site mutations with aa changing. The identified mutations for each tumor are in **Supplementary Table 2**  Click here for additional data file
Genes (220): PKD1 BRWD1 TSHZ3 PTPRB TBC1D2B PLB1 LACTB HSPG2 MT-ND5 ADGB DICER1 CTTNBP2 KLK8 MYB KIF7 SYNE1 MT-ND4 ZNF445 KCNJ13 HOXD13 TTN NPIPB15 LRTM3 C16orf89 SORBS1 TBC1D28 FAM171A1 CFAP221 SYNJ2 TIGD1 DRG1 ATAD3A CSMD3 DOCK2 BMP4 BEAN1 EGR1 MED23 ADAMTS9 CRH NRAS CABLES1 GPRIN2 SEMA3F UNC5CL ERCC5 KCNJ12 PTPN12 CSMD1 PDZRN4 TXNIP SETMAR MT-CO1 OR1J1 ARGFX ZSCAN25 ACVR1C BCL11B SLFN12L PLCG2 CSRNP3 OR7E24 BLTP3A ASCC1 KNDC1 ASAP2 STX12 DDIAS ZFHX3 ROS1 HRNR PKD2L2 MSL2 CNKSR1 PCNX2 SLC2A1 ADI1 CUBN PCK1 NIPA1 TEKT5 NPIPB5 FLT1 TDRD9 VPS36 HEPHL1 SSRP1 USO1 AHNAK AS3MT CDC27 FANCF ZNF195 TRIM2 ZSCAN5A FAM90A1 MBD4 SOX5 C2orf76 ZBTB49 FBXO2 PCDHA13 TMEM217 BRSK1 PAAF1 SLC49A4 KBTBD4 NBR1 USP6 ENPEP XIRP2 KRTAP5-5 FLG VPS18 MYBPC2 SPTA1 BRAF SORBS2 EFL1 FAM53C ACSS3 MFAP1 MT-ND1 LRRC8E FOXE1 FSTL5 KLK5 OSBPL10 COG1 HLA-DRB5 FAM193A COLQ RNASE7 ELOVL4 PCYT1A SLC9C2 TMEM185B DNAH7 NAA40 KDM2B HS6ST1 ZNF479 LPA FAM186A DSCAM ZNF669 NDRG4 KRAS ACADL ARHGEF33 ANKDD1A BRD4 PRRC2C EDC4 TBCD CHD9 CHST8 ITCH GDPD4 STAB2 CCDC80 SPART LDLR MBTPS2 FAM76B OLFML2A USP28 RBM6 MUC16 FBXL3 COL6A5 MINAR2 ABCC8 USP45 SLC15A2 AFDN UBQLN3 DYSF E2F8 KRTAP4-7 HYDIN MSS51 OXR1 SUGT1 KIF27 PER1 FLT4 HAPSTR1 OVCH1 MAP4K1 MTO1 ZNF429 MYO3A PRSS3 VPS37A OR52B2 LIPM KRT18 ELOA2 ZNF117 OR1A2 ADAMTS7 ZNF486 ERAP1 NAP1L3 FEM1A POLQ PTBP1 PMM2 NUP62CL NPIPA1 EHMT1 CTNNB1 JADE1 NRSN2 TENM1 FKBPL LAMP1 FAM90A26 BRME1
